Paper: PMC9705355
Source: Rummagene, which extracts columns of genes from supplementary tables. Genes are given as human symbols even where the study used another organism, and not in the table's order.

Column: Table_3.DOCX-0-Antibody
Caption: washing and centrifugation, the resulting cell pellet was re-suspended in 100μL of primary antibody (**Supplementary Tables 3**)  Click here for additional data file
Genes (5): ABCB5, KRT12, KRT13, KRT3, KRT7

Column: Table_1.DOCX-0-Antibody
Caption: 30 min and probed with primary antibody diluted in blocking solution overnight at 4°C (**Supplementary Table 1**)  Click here for additional data file
Genes (6): ABCB5, KRT1, KRT12, KRT13, KRT3, KRT7
